Paper: PMC10314441
Source: Rummagene, which extracts columns of genes from supplementary tables. Genes are given as human symbols even where the study used another organism, and not in the table's order.

Column: 40001_2023_1181_MOESM8_ESM.xlsx-Sheet1-Gene_Symbol
Caption: cancers. We used the STRING website to investigate molecular biomarkers for PRIMPOL interactions (Fig. **8**)  Additional file 8: Table S2 The first 100 PRIMPOL-related genes in pan-cancer obtained from the GEPIA2.0database
Genes (67): ACIN1, ARGLU1, BRD8, C2orf92, CCDC66, CEP44, CEP95, CERS5, CLHC1, CLK1, DMTF1, DUT, EFCAB7, ELF2, ERMARD, EXOSC9, FAM228B, FANCL, FMC1-LUC7L2, FRG1, GGNBP2, GPBP1, HAUS3, HNRNPA1L2, HNRNPDL, HNRNPH1, HPF1, LRRC37B, LUC7L, MUS81, NPIPA1, NPIPA5, NXF1, ORMDL1, OSGEP, PAXBP1, PMS1, PPWD1, PRPF39, RBM45, RBM4B, RBM5, RBM6, SF3B1, SFPQ, SLC25A14, SLF2, STRADA, SUGP2, THOC1, TRA2A, TRAPPC11, TRAPPC2, TTC14, TTLL3, VPS39, VPS45, WDR19, ZBED5, ZGRF1, ZNF182, ZNF280D, ZNF337, ZNF354B, ZNF559, ZNF638, ZRANB2
